Paper: PMC11305192
Source: Rummagene, which extracts columns of genes from supplementary tables. Genes are given as human symbols even where the study used another organism, and not in the table's order.

Column: main.nxml-Table_1-Gene_name
Genes (11): H1-5 TUBAL3 PPIG RPL14 LAMB3 RPS29 PLAU CLEC11A H1-2 GPRC5C BRD3

Column: main.nxml-Table_2-Gene_Name
Genes (14): HIP1R DSG2 SPP1 FN1 JUP HSPA5 TFRC ITGA3 MANF FBN1 COL6A1 CTNNB1 AXL HYOU1
